Paper: PMC10859367
Gene lists read by software from the paper's tables and supplementary files (Rummagene). Names were converted to human gene symbols, whatever the organism studied; row order is not kept.

Column: 41398_2024_Article_2747.nxml-Table_2-Gene_Name
Genes (12): CYP4V2, HLA-C, HDAC4, MAFK, ERICH6, PON1, KCNN3, KIR3DL1, PTPRN2, FMOD, BAIAP2L1, MPRIP

Column: 41398_2024_Article_2747.nxml-Table_3-Gene
Genes (12): UPK1B, SLC6A12, PRPF31, MOG, RTEL1, HOOK2, TMEM204, FMOD, ZFP57, MPRIP, GCSAML, AKAP13

Column: 41398_2024_2747_MOESM1_ESM.docx-2-Gene
Genes (11): NMNAT2, TXNRD2, VARS2, MFAP3, TUBGCP5, GPR108, GAK, PON1, HDAC4, CLCN7, MAFK
